Paper: PMC11422680
Gene lists read by software from the paper's tables and supplementary files (Rummagene). Names were converted to human gene symbols, whatever the organism studied; row order is not kept.

Column: kjod-54-5-284.nxml-Table_2-Gene
Genes (15): CYP27B1, IL1B, CYP24A1, GC, IRAK1, STAG2, P2RX7, TNFRSF11B, VDR, IL17A, TNFRSF11A, SPP1, IL1RN, IL6, IL1A
